Paper: PMC4013286
Gene lists read by software from the paper's tables and supplementary files (Rummagene). Names were converted to human gene symbols, whatever the organism studied; row order is not kept.

Column: v1.xml-Table_1-Candidate_gene
Genes (27): CD80, CLEC16A, CRHR1, CXCR5, DENND1B, ELMO1, IKZF3, IL12A, IL12RB2, IL7R, IRF5, IRF8, MMEL1, NFKB1, PLCL2, POU2AF1, RAD51B, RPS6KA4, SH2B3, SPIB, STAT4, TAB1, TNFAIP2, TNFRSF1A, TNFSF11, TNFSF15, TYK2
